Source: Rummagene, which extracts columns of genes from supplementary tables. Genes are given as human symbols even where the study used another organism, and not in the table's order.

Genes (5): UBA7, MAB21L3, DIO2, DIO3, ACKR2
Column: 42003_2020_1027_MOESM3_ESM.xlsx-Fig_2-Fig_2a; 42003_2020_1027_MOESM3_ESM.xlsx-Fig_3-Fig_3
Caption: Source data for the main figures are included in Supplementary Data **1**  Supplementary Data 1

Genes (6): ASS1, CPT1A, PRDX2, HK1, IDH2, G6PD
Column: 42003_2020_Article_1027.nxml--Gene_name
Caption: A 27-parameter flow cytometry panel was built, including **1**  Metabolic proteins representing critical components and rate-limiting enzymes of metabolic pathwaysSLC20A1/ PiT1ASS1SLC2A1/ GLUT1IDH2G6PDACAC/ ACC1PRDX2HK1CPT1AATP5A/ ATP5A1/ ATP5F1A

Paper: PMC7292829
